Paper: PMC12501730
Gene lists read by software from the paper's tables and supplementary files (Rummagene). Names were converted to human gene symbols, whatever the organism studied; row order is not kept.

Column: CGE-108-532.nxml-TABLE_2-Gene
Genes (45): SCLT1, MAK, RDH12, ABHD12, BBS2, MERTK, USH2A, ARL6, LRAT, TTC8, OAT, KCNJ13, PRPF8, CYP4V2, PAX6, IMPG2, MYO7A, EYS, ALMS1, LCA5, GRK1, BBS1, CRB1, CNGB3, KCNV2, IFT172, PROM1, RS1, CNGA1, PCARE, RHO, ABCA4, POMGNT1, RP1, PDE6B, PRPH2, IMPDH1, CERKL, PDE6A, CNGB1, BBS4, BBS7, BEST1, TULP1, HMCN1

Column: CGE-108-532.nxml-TABLE_3-Gene
Genes (22): MYO7A, HMCN1, KCNJ13, ABHD12, BBS7, IMPDH1, IMPG2, ARL6, PRPF8, PDE6B, TULP1, ABCA4, EYS, USH2A, TTC8, CYP4V2, CRB1, IFT172, PROM1, RP1, ALMS1, RS1

Column: CGE-108-532-s001.docx-0-ABCA4
Genes (46): BBS1, CDH3, CRB1, FSCN2, BBS9, CNGA3, CNGB1, ARL6, ADAM9, DHDDS, CRX, BBS4, BEST1, GNAT1, FLVCR1, ATF6, CYP4V2, AHI1, FAM161A, ABHD12, BBS5, CLRN1, CDHR1, ARL3, CFAP418, CABP4, EYS, BBS10, CNGA1, GGCX, CNNM4, CACNA1F, CACNA2D4, CNGB3, ALMS1, CERKL, ELOVL4, BBS7, AIPL1, CA4, AHR, GNAT2, CEP290, BBS12, GDF6, BBS2

Column: CGE-108-532-s001.docx-0-GPR179
Genes (46): MEFV, MKS1, MKKS, HK1, PDE6B, GUCY2D, IFT43, HGSNAT, GRK1, IDH3B, IQCB1, MERTK, NOD2, LRAT, IL23R, NEUROD1, LCA5, NR2E3, LZTFL1, KCNJ13, IMPG2, NMNAT1, IFT172, OFD1, PDE6G, GUCA1B, PANK2, IL10, IMPDH1, IL12RB2, IFT88, GUCA1A, NRL, PCARE, PDE6H, MFRP, KLHL7, MAK, PDE6C, IFT140, GRM6, PDE6A, KCNV2, LRIT3, NYX, NPHP1

Column: CGE-108-532-s001.docx-0-PITPNM3
Genes (46): RDH5, RAX2, UNC119, RPE65, SLC24A1, RP9, USH2A, RP1, RD3, RPGR, TOPORS, RPGRIP1, SPATA7, WDPCP, RDH12, RGR, SAG, PRPH2, SDCCAG8, ZNF513, SLC19A2, RPGRIP1L, STAT4, RP1L1, PRCD, ROM1, RBP3, PRPF8, TUB, TULP1, PRPF31, PROM1, POMGNT1, TTC8, SEMA4A, RP2, TLR4, WDR19, TRIM32, PRPF6, RIMS1, RLBP1, TRPM1, RHO, PRPF3, SNRNP200
